Gene lists read by software from the paper's tables and supplementary files (Rummagene). Names were converted to human gene symbols, whatever the organism studied; row order is not kept.

Genes (9): CREBBP, CYP2C19, ESR1, HTR1A, NPY1R, PDE4B, PPARG, PRKACA, TP53
Column: amia-s2009-49.nxml--Gene_Symbol
Caption: genes were retrieved including estrogen receptor 1 (ESR1) and 5-hydroxytryptamine (serotonin) receptor 1A (HTR1A) (**Table 4**)  Genes from Bipolar Disorder and Substance Abuse gene set that have links to PubChem Bioassay databaseCREBBPCYP2C19ESR1HTR1ANPY1RPDE4BPPARGPRKACATP53

Paper: PMC3041554
